Gene lists read by software from the paper's tables and supplementary files (Rummagene). Names were converted to human gene symbols, whatever the organism studied; row order is not kept.

Genes (13): CYP3A5 SLCO1B1 HLA-A TPMT CYP2D6 UGT1A1 HLA-B VKORC1 NUDT15 G6PD DPYD IFNL3 CYP2C19
Column: pgpm-12-305.nxml--Pharmacogenes_With_Associated_Guidelines
Caption: For example, despite the growing body of research characterizing PGx variants with clinical value (**Table 2**)  Commonly Tested Pharmacogenes And Their Association With Published Guidelines For Clinical ImplementationADRA2AANKK1CYP1A2CYP2C8CYP3A4COMTDRD2GRIK4HTR2AHTR2CMTHFRNAT2OPRM1SLC6A4UGT2B15

Genes (13): CYP2C8 COMT SLC6A4 HTR2C NAT2 DRD2 CYP1A2 CYP3A4 UGT2B15 GRIK4 OPRM1 HTR2A MTHFR
Column: pgpm-12-305.nxml--Pharmacogenes_Without_Associated_Guidelines

Paper: PMC6826176
